Source: Rummagene, which extracts columns of genes from supplementary tables. Genes are given as human symbols even where the study used another organism, and not in the table's order.

Genes (7): SDCBP, CRYBG1, MMP11, DENND2B, CD82, KLF6, ST7
Column: 41586_2022_5477_MOESM3_ESM.xlsx-Table_of_Contents-Supplementary_Tables
Caption: to meta-analyse ancestrally diverse genome-wide association study (GWAS) summary statistics from 60 cohorts with 3,383,**1**  Supplementary Tables 1–12

Genes (1208): TAL1, BUB3, HTT, HCN1, EPN2, PRDM16, ZBTB46, DENND5B, KCNIP4, NR5A2, PPP1R12C, C8orf88, USH2A, PHC2, PTK2, TRPS1, CDH22, KCNMB4, RUNX1T1, MAN1A2, ZBTB20, RBMS1, B4GALT5, IQSEC1, ST8SIA3, KDM4B, DIAPH3, CELF3, SEZ6, BAZ2B, NFAT5, POSTN, FASTKD4, SPI1, UBE2E3, DNAH5, RCBTB1, GPR19, SORBS2, STXBP1, KLC2, CNTN5, KSR2, ZNF316, ATXN1, SGMS1, JMJD1C, IGF2BP1, STK24, CDK12, SMYD2, SP1, CUX1, BEND4, ADAMTSL2, GPC5, SH3GL1, TPK1, KIF21B, SDK1, COBL, SIAH3, CUL3, RBFOX1, CADM2, CLIP4, DUSP6, UBE2E2, GMEB2, TAFA5, XPO5, CNPPD1, SLMAP, CCDC171, TBC1D22A, ATXN2, SDCCAG8, MEGF11, OTX2, CCDC25, SH2B1, NDUFAF2, QRICH1, KIT, REEP1, PCCA, TM6SF1, FMNL2, PTPN4, BMAL1, TCTA, FOXN3, FOXP2, DENND1A, ITPR3, ARC, CIT, CTTNBP2, CACNA1D, IQSEC3, CTNNAL1, DACH1, NFIA, NRXN1, TMEM184B, DYNC1I2, GINS2, ITPR2, PTPRN2, USP4, JCAD, SIAH2, DLGAP2, FBRSL1, LYSMD4, ARID2, VWC2, LINC02210-CRHR1, GNG4, KCNC2, NRGN, DNAH14, OPCML, TFAP2B, LRP1B, EPB41L4B, ATAD2B, PRKG1, PC, ANKS1B, TRPC6, AFG1L, PLCB1, LMO1, ADGRV1, PDE4B, EHMT1, REV3L, DCP1A, CACNA1E, RAB8B, WIPF3, COX15, CAPZA1, ZSWIM6, AHCYL1, TAF12, ARID1B, ARHGAP26, MYO18A, STK32B, GABRB1, PHF21A, SHISA6, GABRA4, IGSF21, SIL1, ADAR, COL16A1, RTN4, ZNF75A, CYP2A6, KCNG2, ZNF438, SGPP2, TTL, PELI2, RERE, EBF3, NDUFS6, LTBP4, SRGAP2, RASSF8, BRINP3, MLLT10, ZNF574, C2CD2, UQCRQ, ZNF7, LAMA2, ERBB3, TENM3, ZNF236, ADCY2, MAGI2, RASGRF2, CNTNAP5, RCN3, DNAH2, B4GALT2, CDH6, HDGFL3, PRKCZ, SHTN1, PDCL3, ERC2, RAB5B, KALRN, TMTC2, MED27, THSD7B, ATOH7, ABI1, PTPRD, CAPN12, ICA1L, MAPKAP1, DEF8, CNIH4, LMO3, CCDC88A, SLC10A7, DUXB, TAFA1, MAPT, CA10, SERPINA1, KDM4C, HACE1, DCLK1, KCNMA1, PLCB3, GPR135, TCF4, CACNA1A, SP8, RASA2, ZC3HC1, LARS1, KDM4A, STAT6, GAB2, HCN2, ZNF536, BLTP3A, CPEB3, LY6H, ZBTB35, BEND7, TMEM132B, UBE2R2, ZNF423, PRKAR2A, CTBP2, COPG1, FURIN, CNIH3, KDM7A, ZNF804A, KIF2A, CHST15, ALK, TEAD1, GRM8, ASTN1, SCAI, CEP295, PCDH7, CELF1, PPP2R2A, LRRC3B, FARSB, POU6F2, RNF144A, TENM2, RBKS, NPC1, WDR72, TSHR, PPARGC1A, SDHAF2, MNT, ULK4, RANGAP1, ZNF407, KCNQ3, BAZ1A, FAM120A, GABRG1, GRM3, GGACT, MAST4, PHLPP2, AFF4, NTRK3, SMAD3, RAP1GAP, HNF1A, PRRG2, SPTBN1, MEIOB, SMARCD3, PLD1, EPHX2, KARS1, STK33, CHRNB3, LINGO2, ABCF2, SEZ6L, SETD1A, NPM2, SETD2, SLIT2, CPS1, CPLANE2, SPATS2, OSBPL6, HTR4, NCOR2, PDE7A, CSPG5, PHTF1, DNAH11, CDH13, PSMD11, ZFAT, GABRB2, PCLO, ST3GAL3, C12orf76, RANBP17, CACNA1H, KIF26A, CARF, NLGN2, HDAC4, NARS2, PLEKHA7, NOS1AP, EFNA5, AGBL2, UBAP2L, EPHA3, SLC2A9, ARID5B, DHX57, ARHGAP15, GRIN2A, RAB3GAP2, CCDC181, ST6GALNAC5, MDGA1, IRF4, GRK4, WWOX, PPP3R1, PEPD, GCOM1, EED, NRBP1, MLEC, AFF3, CAMK1D, SGSM2, DLGAP1, FREM1, CSTF3, FOXO3, NYAP2, ADGRL2, SENP1, PPP1R13B, KANSL1, MAP2K5, NOSTRIN, CACNA1B, PCMTD1, FNBP4, FAM13A, RIMS3, NBAS, SNRPD3, SLC14A2, GALNT13, CADPS2, PITPNC1, ERBB4, RPTOR, TOR1A, MDGA2, CCDC63, ACAD10, NKAIN2, GDA, ESRRG, TMEFF2, GSDME, JADE2, WNK2, SNX17, ELMO1, NCAM1, KIAA1328, JAZF1, CMTR1, OR9Q1, ELL, RABGAP1L, UTRN, ETV6, MTRF1, NLGN1, RPRD2, WNK1, ADAM10, TANK, CATSPER4, ANKRD10, TCF7L2, PMFBP1, ZNF804B, LBHD1, DGKI, MRPS21, TCF20, PIGG, PARP14, REST, DLG5, GRID1, ZHX3, FUT8, CHRNA3, SLC16A10, BID, ITPRID1, CALU, MED18, TTC12, ZNF471, AKT3, TAS2R38, ANKRD11, UBAP2, INPP4B, CTNNA2, MRTFB, SDCBP, CHRNB4, TOMM40, C1orf87, UBXN7, SYT6, PTPN1, TOM1L2, CEP63, HSF5, UBE2E1, SPIRE2, RARS2, SIPA1L3, CAMTA1, CHSY3, POLR2A, TMIGD1, BTAF1, THBS4, GOLPH3L, ELAVL4, CHRNA6, CBX8, KCNJ3, PREPL, UGT2A1, PTCRA, RFC1, FHIP1B, RBPMS, PDE2A, IREB2, SH3PXD2A, FAM163A, PAQR8, IFT172, LRGUK, RNF138, INSYN2A, SCYL3, LRPPRC, HSD17B12, CEP85L, SUGCT, C17orf75, STON1-GTF2A1L, MYL2, PSMA4, CHMP1A, FAM193A, LHFPL3, CMIP, GLCE, TET3, KCNE1, GRM5, MGLL, H2BC5, ALPK1, DOCK1, AMBRA1, MLF2, IFT43, GRIK5, SERGEF, FNIP2, ASIC2, R3HDM2, CPSF6, AKAP11, SYT14, MYO19, HECTD4, CNTN4, CHCHD3, MPP3, CDH4, ZNF789, AXIN1, MAD1L1, AP2B1, MMP17, TSPAN9, EIF4G3, PDE1C, GABBR2, DLG2, TCERG1, METTL16, SLC45A3, SNTB2, MEIS2, ACTR5, CNTNAP4, BABAM2, DDX31, CFAP61, BIN2, YWHAZ, PSMD2, XKR4, KCNH7, DDX50, AGBL4, NCEH1, SNAP91, XYLT1, USP3, RNLS, NR2E1, BMPR2, ACTN1, SOX6, SPHKAP, NINL, EYA2, QKI, NHSL3, MORC1, MAP3K20, LRMDA, NSMAF, RAB2B, AP1S1, PGPEP1, DGKG, DPM1, SNX29, STK39, CELF2, INO80, WDR1, SVOP, DPP6, SGCD, GCKR, ACTR1B, PPP6C, HIKESHI, BICRA, YME1L1, PLPPR5, ZFPM2, FBH1, COPE, NME9, CCDC106, VIRMA, CPNE3, ANO10, PIK3C2G, DBH, DNAH7, NECAB1, EZH2, KCNJ6, DPYD, SUFU, MED12L, NUMBL, TERF2IP, NR3C2, UBXN2A, FAM227A, KCND2, SULT1A1, DTD1, LRRN2, NUP54, ZCCHC14, TRIM29, CHRNB2, SLC45A4, WDR27, GPR39, GALNTL6, TLCD5, CAMKMT, ZMYND11, GLP1R, BRINP1, DGKZ, AKAP6, NPAS3, STAG1, HORMAD2, EPHB1, DAGLA, SFMBT1, PHF14, GARIN5B, PHF2, C1orf21, RYR2, FBXO11, MRPL9, ARL17B, FAM135B, PTK7, MAP3K5, MAP2, FOCAD, ACVR2B, GPM6A, PDS5B, WWC1, SNTG1, NME7, CALCR, MMEL1, NBEA, CDH18, UBE2D3, VTI1A, BNIP3L, NRG1, CSMD3, KNL1, MYH15, PXDNL, KHDC1, TOX, ITGA4, HYKK, SIPA1L2, CYP20A1, CREB3L1, AGAP1, AMN, STX1A, SLC16A12, CC2D2A, SBDS, C8orf34, VARS1, HPS5, CYTH1, XRN1, SLC39A8, MTHFD1, PLD5, RORA, CHD2, KIF5A, FHIT, RALGPS1, NPEPPS, TRPM3, PDSS2, NUP160, PUM2, SCN2A, GPC6, WDR90, PLPP3, SLC3A1, SP4, CNOT4, SZT2, HES4, TMEM178B, STXBP5L, CCDC50, GRM4, CDH1, IPO9, HYDIN, MMP24-AS1-EDEM2, RAPH1, SLC35G5, EIF5B, SGCZ, PTPN14, CUX2, CLMP, GATAD2A, EPOP, MYO15A, SCN8A, FAM131A, PTPRA, TTC28, PCDH15, MPPED2, CEMIP2, CPEB1, ST6GAL2, HSF2BP, CHRNA4, PCSK7, SELENON, MAST2, AGBL1, PIGU, KCND3, USP49, CPNE7, LY6G6C, NDST4, PFN2, SAMD8, RAD23B, FOXN2, ADGRB3, TMTC4, GULP1, PKP4, NUFIP2, MFSD6, MICAL3, GRM7, SEMA6D, RHOT2, MAML3, ALMS1, PCED1A, RBMS3, NR6A1, EPHA5, WNT3, SHANK2, TRAPPC8, CDH8, TRAP1, C4orf17, RSPH14, PSMD9, SOX5, HAS3, ZBTB7A, PRRC2B, LEPR, SFMBT2, HNRNPH1, ARIH2, MYO3B, ZNF268, PFKFB2, ZSWIM8, BTN3A2, SLC24A4, FAF1, ERICH1, PTGER3, MRPS35, LRRC4C, CA5A, ARPC1B, ELOVL7, EFCAB8, PTCH1, LRRTM4, C2orf69, GATAD2B, MSRA, LRBA, SACK1B, CNTLN, MVB12B, NPIPB8, SPOCK1, ARF3, CCDC9, ZNF521, PTPRF, YPEL2, P4HA3, COBLL1, CACNB4, VWC2L, ROBO2, PYGB, BCL11B, SRPK2, CTCF, ATP1A3, LPP, ZNF346, RPGRIP1, FERMT3, NOVA1, ESR1, SLC6A1, USP15, DNAH8, NRAP, CACNA2D3, DLGAP3, ADD1, PPFIA1, NEBL, MEI1, MAGI1, KLB, TMED4, BRWD1, CFDP1, FAM222B, SPG7, ARPC5, COX7B2, CADM1, ERI3, ELAVL2, ARL15, LRFN5, PRDM5, CCDC12, PPP1CC, SMCO4, SLC8A1, CALN1, FAM222A, CUL1, XKR6, CWF19L2, SCML4, TRANK1, AATF, BSCL2, EFCAB6, CDC42BPA, APBB2, OSBP2, SHC3, XYLB, HS6ST3, EHBP1, BDNF, SGF29, PLEKHA5, SEMA3F, ADH5, BBX, CD33, FGF21, CYRIB, GFRA1, PTDSS1, POLR1B, CACNA1C, ANKFN1, ZKSCAN5, TMEM200C, NEK1, MARK2, EML4, COG5, DCC, ZNF517, IGSF9B, PCM1, IP6K2, CHST11, RALYL, ANK3, CHD3, SLC4A8, N4BP2L2, RBM33, MST1R, TTC8, RPH3A, HS3ST4, FAT3, EIF4G1, PFDN1, WDPCP, DPP4, DNMT3B, SND1, CXXC4, HSD3B7, CBX5, MACROD2, CRB1, PKD1L3, ZNF618, FBXL17, PPP1R1B, ENOX1, BACE2, LY96, CSMD2, ACTN2, ASIC4, JAKMIP3, TNRC6A, PPP6R3, PTPRK, ZDHHC18, MACF1, DGKB, ORC5, ZBTB16, CARMIL3, ZNF599, SCAPER, CPNE8, AAGAB, STK32C, CHDH, GPR149, ZIC4, CTNNA1, FAIM2, PCDH9, DMC1, KLHL29, ACYP2, ZNF652, OLFM1, DCDC1, METAP1D, PFAS, CCDC33, TSPAN4, DYRK1A, ZNF518A, PEAK1, PTPRG, CACNA2D1, HACD2, PLXNA4, DGCR8, SPTBN5, RSPO2, FRMD4A, MAN2A1, NELL1, ZFP82, DNAJC1, TNRC6B, DENND1B, CSMD1, BACH2, TSHZ2, HERC1, SLC30A3, ABTB3, SORCS3, ZFHX3, TEC, FBXO3, BRDT, GLCCI1, PDE8B, TMEM161B, EPHA7, ADCY3, ZDHHC7, KCNG3, SLC39A12, FBXL20, MYH7B, DSCAML1, BCL11A, BMERB1, ACSS3, FBXO42, HELZ, LARP4B, ADAMTS7, CDKAL1, CHD6, SAMHD1, JADE1, SUCLG2, WDR24, LRFN2, SLC35A1, ASTN2, MMS22L, RSRC1, IGF1R, TIPIN, MGAT4A, WDR33, RAP1A, HPCA, DAB1, CHRM2, CRTC1, SATB2, CPNE4, CYP2B6, ZDHHC5, RAPGEF4, CNTN2, HS3ST2, GLRA3, WDR7, TRMT61B, TMOD2, CTNNA3, C10orf90, NCF2, MTMR2, HSDL2, HMGA2, MAPRE3, UNC79, WDR82, HDAC9, CIRSR, PLCH1, ARMC1, BAIAP2L1, CLU, GOLGA3, CD47, MMRN1, PDE4D, MBTPS1, ADNP, ABCG2, MED13L, FOXP1, MGAT4C, FMN1, IKZF2, SLC25A20, BIRC6, CCSER1, CHD7, GRIN2B, KIAA1217, DRD2, HSP90AA1, PLCL1, APMAP, CAMK2A, FBXO9, PRSS3, NCOA5, DGCR2, RARB, NTM, KHDRBS2, SGIP1, CHD9, RIMS2, MAPRE2, EXD2, SYT3, TMEM71, ZNF462, NAV2, PPA2, PLEKHM2, CHRNA5, PBX1, CYFIP2, RGS17, GFRAL, AUTS2, ZC3H12C, BNC2, PDE11A, GARIN2, RPS6KA4, RAB27B, HIVEP2, PCSK1, ADH1B, NCOA6, DERA, TBC1D1, GUCY1A2, DENND3, SULF2, ASCC3, LUZP2, TRAF3, SLC24A3, PKIB, KATNA1, NOL4, ABHD17C, ADGRB1, EIF4ENIF1, NF1, CLCN2, GLIS3, UBE3B, AK5, DDX55, CADPS, PPM1G, ADH1C, PRKCE, SH3YL1, FIBCD1, PLAG1, JARID2, PHACTR1, PKHD1, KLC1, METAP1, EXT1, CDH12, EDIL3, PIAS4, DAO, ADARB1, PRKN, NRXN3, ST18, FAM53B, NEGR1, KCNH3, TRHDE, ASB4, ASPSCR1, TULP4, SENP6, NOL4L, PRKD2, SECISBP2L, WIPI2, GRIA4, HSPA12A, TMEM225B, TTC29, SMG6, MCTP1, KIFBP, PIGQ, SREBF1, OLA1, IMMP2L, NARF, INCA1, GRID2, RIC3, GLI3, FTO, PCNX2, GPR151, MTOR, NUBPL, CLN3, UHRF2, MAGI3, NFE2L2, FTCDNL1, MYT1L, BSN, FARP1, CIART, TRIM66, CNNM2, FAM13C, NLRP1, CABP1, MSI2, LINGO1, EXOC4, KIF16B, PLCL2, SLC33A1, RBM6, LDB2, RPS6KA5, RAB7A, WSCD2, PPP4R1, CGGBP1, DCAF5
Column: 41586_2022_5477_MOESM3_ESM.xlsx-ST2_Meta-Analysis_Results-Unnamed_25
Caption: to meta-analyse ancestrally diverse genome-wide association study (GWAS) summary statistics from 60 cohorts with 3,383,**1**  Supplementary Tables 1–12

Genes (554): BACE2, LUZP2, JADE2, DCC, RERE, SHISA6, DACH1, CLCN3, SUGCT, DGCR8, APMAP, IRF4, MAGI1, SPATA19, ASTN2, OPRM1, SOX1, EBF3, RBFOX1, CXXC4, NCOR2, GRM7, MAD1L1, CC2D2A, NTRK3, PLCL2, TSHZ2, MMP17, MRPL39, LMTK2, PROK2, ALG10, CIPC, CLYBL, ALK, RHCG, TOPAZ1, EIF4G3, SOX5, NPAS3, GFRAL, RYR2, ZNF385D, SCML4, DPYS, SPHKAP, WNK1, TBXT, ASB4, TRNP1, ERICH1, SGIP1, ACVR2A, RPTOR, GADD45G, TSPAN4, PSMA4, TENM3, PLEKHA5, DCTD, ABHD17C, MDFIC2, BICRA, EPHB2, ZFAND2A, NXNL2, IZUMO3, PCDH1, PAX3, FBXO32, RBM43, DPYD, HCN1, FARP1, MEF2C, RORB, EPHA4, OLFM1, SETBP1, LONRF1, STAT6, NCAM2, HTT, OLIG1, MAN1A1, TENM2, SP8, ITPRID1, FBXL17, POU3F1, CYP2A6, NEDD1, ZFHX3, POU6F2, RABAC1, RAB29, BMP2K, H1-4, SND1, NUP210L, FAM181A, MBIP, NRAP, VSTM2A, ATXN2L, CAPN12, ZNF521, LRGUK, LRRTM4, SRGAP2, TCF7L2, HAS3, CNBD1, DHX57, SORBS2, ACTN2, PBX1, HIPK3, RNF144B, GRIN2A, SYT6, EPHA7, DCAF4, RYBP, ATP1A3, PRRC2B, MAST4, ZSWIM2, NPY2R, EPHX2, PLD5, TRPC6, CAB39L, ERCC4, ZKSCAN2, HS3ST1, DNAJC1, CEMIP2, CHRNA3, LSAMP, EMP1, SORL1, TYRP1, FKBP8, TBC1D5, NXPH2, SEZ6L, ADARB1, TMPO, METTL15, ACTR1B, CLU, CTF1, AJAP1, SPG7, SORCS3, DCLK1, LIG4, SOX6, NRG1, NR2F2, BARHL2, MAN2A1, SPATA31D4, KHDRBS2, ATP6V1H, HACE1, NPTX1, ADGRB3, EGFLAM, TERF2IP, SORCS1, GCKR, MARCKS, CHRNB2, TTL, MST1R, USH2A, MLF2, CHST15, ATOH7, TNRC6A, SLC10A2, PCDH17, BLTP1, IRF2BPL, DIAPH3, BABAM2, CAMTA1, VPS37D, IKZF1, ADGRL3, TNRC6B, TUSC1, SPATA31D1, TRANK1, MTMR2, PLXNA2, ATXN1, C10orf90, PPP1R12C, PPP3R1, DLK1, C2CD2, NEK1, RARB, FCGRT, PHETA1, CELF2, TMEM132E, ARC, CAMK1D, RGS18, LINGO2, SCARB1, EXT1, ELOVL4, KIF26A, TRAP1, HS3ST4, FBXL19, FOXO3, NAA16, ZIC1, PLXNA4, MLXIPL, RCN3, KIRREL3, PELI2, PRKD1, IQSEC1, NABP1, UNC79, SEC61B, PSMD14, CNIH4, ST7L, ZIC4, CHRNA4, KCNH3, ABCG8, ZNF536, FOXG1, FHIP1B, SFMBT2, IL11, ALG10B, ZNF326, ID2, CYLD, JAZF1, MDGA2, ZNF423, MAP3K20, SRSF6, GRIA4, ZKSCAN5, KCNIP4, GALM, TAFA1, ZMIZ1, KLB, TAF4, OTX2, SUCLG2, ENOX1, SPOCK1, LRFN2, ABHD5, SPATS2, CTTNBP2, RPS26, THBS4, NTM, PCSK1, ERC2, FZD8, BCL11A, BDNF, ADH1B, ADGRL2, BLID, ARID1A, LMX1A, ABTB3, LARGE1, GNPDA2, CNTN3, DMAC1, CDKAL1, RAB5B, RAP1GAP, EFHC1, DLX6, MAPK6, NRTN, PTPRK, ADCY2, KCNMB4, RBMS3, ACACA, GDA, KIAA1217, PDCD6IP, ASTN1, CSTF3, MYOM3, SGCZ, ZMYND11, NUP54, PSAT1, ZEB2, PLCB2, ZCCHC14, STK32B, PUM2, AGBL1, NREP, LRRN2, MCTP1, CHRNA7, SLC6A1, CPNE4, RMI1, PRKG1, SEMA3F, NEUROD6, MACROD2, MN1, XKR4, LMO1, KIF2B, ZC3HC1, FAM241A, MAGI2, SLC14A2, ATXN2, ANKRD11, TANK, MYL2, DOCK1, CACNA2D3, GABRB1, CUX2, PTPRF, NGLY1, RASGRF2, TOR1AIP2, CPXM2, GARIN5B, IRX1, CDH4, MEIS2, FAM43B, DLGAP3, FAM222A, DGKB, LRPPRC, PPP1R16B, FAM131A, YTHDF3, LRP1B, DNAH2, LRRC4C, CAPZA1, ETNK1, VWC2L, CNIH3, IGSF9B, MYT1L, CARMIL3, ERBB3, GOLGA3, KIF21B, TAFA5, SLC39A8, TTLL7, TINAG, H3C12, ZSWIM6, RUNX1T1, GSC, PDE11A, SLC3A1, PARN, ARID5B, ARHGEF12, SH3GL1, SYT3, PDE1C, CDH19, PKN2, KDM4B, BCL11B, KCNF1, ATP2A2, MDGA1, HTR1B, BBX, WIPF3, NOL4, FSHR, DAB1, COBLL1, TMEM200C, PDSS2, PLEKHB1, ESRRG, TCAIM, DERA, VTI1A, EDIL3, ZFHX4, SOX2, COX7C, CALU, H2BC5, DLGAP2, THSD7B, SEMA3G, CCDC195, ZFAT, ATP2B1, SYN2, SLC16A10, GRM5, LRRC3B, HUNK, SULF2, SLC45A4, FAM163A, OR51E2, TRIB1, IQSEC3, TSHZ3, R3HCC1L, ADAM15, INPP5F, SECISBP2L, ARL4C, CHD3, PTPRM, EHBP1, OR4C12, CACNA1E, ARHGAP5, ACTN1, BIRC6, STXBP1, FIBCD1, HIVEP2, PCDH7, DNAJB9, POLG, ARMH4, TET3, BUD13, NAV2, FOCAD, ASPSCR1, CABP1, ZDHHC18, SOS1, TPCN1, ZNF608, CACNA1G, SUMF1, RALGPS1, KANSL1, TOR1A, BNC2, ALKAL2, IGSF21, NRIP1, MAPK3, SMAD7, SACK1B, PENK, ANK3, NLGN1, CACNA1B, NR2F1, ZBTB35, MSANTD1, BTN3A2, GPR19, LRATD2, ATF2, PSD3, PHF21A, CHRNA5, C8orf34, HYKK, SLF2, FANCL, SMIM19, FNDC3B, C4orf33, DIO3, DDX31, OR4C13, LINGO1, LRRIQ3, DENND1A, SIX3, NRSN1, ZNF618, CNTNAP5, RPL13A, CENPC, TDRD15, RNF111, PTPRD, USP20, ZNF516, FHIT, NUFIP1, GPC5, PLCB3, SERPINA1, FBXO11, TRMT9B, NINL, ZBTB20, HCN2, HS3ST2, NDFIP2, MGAM, POLR2M, ACSS1, PFKFB2, GRIP1, PITPNC1, C9orf72, WSCD2, XYLT1, PMEPA1, TXNDC8, PHF2, ZNF599, NRG3, CEP295, NR3C2, DAGLA, PAQR8, PDCD1, C1orf53, MED12L, ST8SIA1, WDR82, ABCC3, FAIM2, CADPS, TMEM275
Column: 41586_2022_5477_MOESM3_ESM.xlsx-ST4_Fine-mapping-Unnamed_5
Caption: to meta-analyse ancestrally diverse genome-wide association study (GWAS) summary statistics from 60 cohorts with 3,383,**1**  Supplementary Tables 1–12

Genes (84): HYKK, SFMBT2, MRPL33, RAB29, RERE, CCDC88B, PDCD1, ATOH7, HTR1B, SYT3, LMTK2, LRRN2, LRGUK, NUCKS1, CHRNA4, CNIH4, NRTN, CAPN12, WDR82, CHD3, USP20, LRRC37A2, LMO3, ID2, XYLT1, HAS3, TCAIM, SP8, NEK1, GADD45G, FBXO11, SIX3, LAG3, ZDHHC18, CHRNA3, YOD1, MMP17, CEACAM5, ANKRD63, MPIG6B, RASGRF2, SPG7, CHRNA2, ELL, DLX6, CACNA1B, ADAM15, KMT5C, GOLGA3, ADSL, ASPSCR1, RAB5B, OLIG1, ASB4, IRF4, CYP2A6, CALU, ECE2, MLXIPL, CEP350, PAQR8, COPS7A, EIF4G3, PBX1, WIPF3, CPXM2, C2CD2, SHISA6, ANXA13, FAM168A, TTL, POLR2M, C19orf81, IGSF9B, PTPRF, TSPAN4, CHN1, ACTR1B, MED12L, MST1R, IKZF1, FAM222A, KIF26A, TERF2IP
Column: 41586_2022_5477_MOESM3_ESM.xlsx-ST4_Fine-mapping-Unnamed_9
Caption: to meta-analyse ancestrally diverse genome-wide association study (GWAS) summary statistics from 60 cohorts with 3,383,**1**  Supplementary Tables 1–12

Genes (1475): LGR4, JTB, NOVA1, FAM241A, CELF1, C1QTNF4, FOXE3, HMGN1, SYT12, TLCD3B, ADAMTS14, PAK6, SNX17, GMEB2, LYRM4, PSMG1, S100PBP, PPP6C, NRBP1, PHF20L1, ZNF423, NLRC4, LLGL1, PDE7A, SLC39A13, NAA80, ADGRB2, DBH, TMEM231, ERICH3, TWF1, B4GALT2, CCDC171, QKI, FZD7, CYP2A6, PSMC3, RP1L1, PDCD11, LIN7C, TERF2IP, RABEP2, ATXN2L, NBEAL2, DNAJC4, TMEM71, RANBP17, COG8, RBX1, NBN, CD2BP2, RABGAP1L, BRI3, PLEKHM1, LY75, ZSCAN26, MED12L, SH3YL1, PJA2, PPP1R3C, BHLHA15, LAMA2, FAM135B, SEMA4G, STMN1, CUL3, CADM1, CHCHD5, MMEL1, CHRNB2, EXT1, ATG2A, NBEAL1, HECTD2, MIMS2, NCOA6, WDPCP, ARFGAP2, DCDC1, SOX7, LBHD1, CD19, ARMH3, GNAT1, SDCBP, WBP1L, SGSM2, SEMA6C, UNC119B, TAOK2, TBKBP1, PGAP3, CNTROB, TP53, IGSF9B, PITPNM1, MAP3K5, CPSF4, DYNC1I2, CCDC12, TFAP2B, SHE, KANSL1, DBP, KIF18A, TMBIM6, NRBF2, WDR6, CHCHD1, MAP1LC3A, ESRRG, AFF3, HERC3, PRSS53, SLC10A7, TENM2, NSF, ZDHHC5, SLC5A6, UBE2E3, SLC39A8, SPI1, SDHAF1, SPIRE2, RILPL2, ADH5, GPN1, ELOVL7, AKAP6, DLX5, ZNF654, RPS6KA4, SECISBP2L, OLFML2A, CDH8, TIE1, KLHL5, SEMA6D, ADAMTS7, GLP1R, PDAP1, ATG13, BTN3A1, SPATA2L, MYBPC3, ZGPAT, ARIH2, CELF2, STX1A, TAL1, KDM4B, RAB4B, GPC6, ZNF574, AP1AR, MTFR1, ASPG, SSBP4, FAM53B, PHLPP2, RNF40, AMT, RBM6, TWNK, TLCD1, TNKS2, TMEM69, POFUT1, SETD2, RFTN2, LAG3, C22orf23, LDB1, ZBTB7A, ARID5B, PGPEP1, RASGRF1, LYL1, FBXO42, ALDH2, LAT, ZKSCAN3, DSC1, POLR3H, SLC16A8, MOB3C, RBKS, EXD2, C1orf226, AKT2, ADAR, TEF, SPSB3, LARS1, GABARAPL2, CACNB4, TRMT10A, PPP3R1, DHX38, RASIP1, SLC5A11, BTBD1, CYB561D2, PDE1C, CDC42EP2, MYO1D, NPIPB6, ZNF789, ULK3, NR5A1, SLC2A9, NOP14, DCAF4L1, CLU, ARL17A, ARMC1, C10orf95, SLC22A11, SLC4A1AP, ELOVL1, PRDX5, STARD3, ZNF75A, PAX6, LY6G6D, HBP1, SEPTIN3, LY6G5C, ITGAL, NFAT5, GOLGA8M, FNDC5, POP5, BTRC, C5AR1, EVI2B, SPDEF, MLEC, MAP4K5, KIF26A, QRICH1, SPIRE1, RPRD2, BORCS7, MARS2, SNRK, LRPPRC, EHBP1, DDB2, SLC51A, TRAF3, GRID1, SHROOM1, TMEM108, TTL, H2BC6, MAST2, SREBF1, SRPK2, NHLRC4, STUB1, MIA, NOB1, WASF3, PIK3R3, SCYL3, ZNF668, AGPAT3, CTNND1, BLK, AFF4, CLEC18A, FKBP2, MAD1L1, ZNF664, DTD1, TMEM275, ASXL1, MAN2A1, LEAP2, ZNF629, SHC2, TBX10, OR2L13, SPNS1, DRD2, ISLR, INKA1, NQO1, CTPS1, XPO7, PTPN11, MPP3, SETD1A, CYP2A7, ZNF322, RPL35, LRRN2, H1-0, ABHD4, IZUMO1, GID4, GATAD2B, RUNX1T1, POLA2, ISL2, RPL23A, POLR3K, ZMYM1, ADCY3, ZNF655, RASSF1, BUD31, BIRC6, LINGO1, DEPDC1B, DALRD3, ZBED8L, ITCH, SP8, ERP29, NR6A1, SMYD2, WNT3, BABAM2, OTX2, SLC38A3, SPG7, TMEM54, NBPF1, OLIG2, GET1, CHRNA4, ZSCAN31, BEND4, VSIG2, KLHL27, CSDC2, ERC1, KLHL18, ST3GAL3, MYO1H, HHLA2, CRABP1, NUPR1, TRPC1, SPPL3, EMC2, PLCL2, ARHGAP11A, SLC2A4, CDIPT, HMG20A, MNT, MARCHF5, NYAP2, ASPHD1, PIGL, GGT7, ARL3, PSMA4, WDR38, CDKN2C, HDGFL2, FBXL16, FANCA, TDRD10, ASB18, BAG6, CIART, CBX5, OPRM1, PRKAR2A, MED23, ATP2A1, BMP2K, PLBD2, FOXP1, ESAM, ZNF408, TIGD7, ANKRD54, CDC42BPA, NEK4, INHBC, PIGG, USP15, CTNNA1, MSH6, AAGAB, SHTN1, BTN1A1, SPATA31H1, SLC60A2, WWP2, NOL4L, PPM1G, C20orf203, IQCH, KPNB1, EMILIN3, KLB, STH, DPH2, EIF3C, TPGS2, LRRC37A, METAP1, BCL7B, PIGQ, ITPR3, APEH, ITIH4, BCO2, ABHD17C, SPRR2E, ILRUN, CFAP97D1, RTEL1, LSM8, ASIP, STK33, FBXO9, H1-5, CALU, EIF4A1, HIRIP3, UGDH, LRP4, BYSL, SP9, MLF1, PLAC8L1, DDAH2, CALB1, ANKRD63, ARPC1A, ADH1A, SGIP1, IFRD2, MAMSTR, ZMYND10, MST1, AMN, CRTC2, POLL, SNRPC, XYLT1, SYT3, HIC1, PPP1R1B, MAN1A2, C4orf54, GSTP1, H2AC11, SRR, HDGFL3, GATC, CACYBP, ACTR1B, MARVELD3, RNF185, NCAM1, SNU13, LSMEM2, HAS3, MZT2A, EHD3, HLA-B, DNAJC30, COG5, GCAT, TBC1D10B, IKZF1, PACS1, MEI1, CALHM1, ATXN1L, NDST2, ACOT1, DHRS13, CADM2, MARS1, MMRN1, RAB5B, NF1, GP6, HTR1F, SLC30A9, RAPSN, RBM26, ZFHX3, GAB2, TRIM35, MRPL9, RPL6, DNAJB12, PTCD1, SEMA3F, NFKB2, ELP6, DNMT3B, TSHZ2, SNF8, FAM180B, BCKDK, HMGN4, GPX1, QARS1, HMCES, FMO5, TRPS1, VRK2, ITGA2B, NAT16, RPTOR, KCNH3, CENPW, GPR52, ZSCAN16, SCAP, RPL18, NDUFAF3, DRC4, ARPC3, SPPL2C, CFAP73, BTBD3, TRAPPC1, PLCL1, USP28, WDR82, JAZF1, ASCC3, NIP7, SLC39A1, FSCN2, BCAP29, FANCF, RBM27, PXMP4, CLN3, FGF17, P4HTM, KLC1, GBF1, HOMER2, PHKG2, WDR19, IHO1, CCDC24, TRIOBP, PRR22, NOA1, SH3BGR, TCF20, NDUFAF2, KLHL29, CHRNA3, JMJD1C, REST, DHX36, TCF19, LAMTOR3, ACVR2B, LIME1, ORAI3, KAT8, CCDC148, ADH4, TTLL6, COX5A, FAM186B, MRPL33, FOCAD, NUP160, CCDC167, EPHA7, PEX16, KDELR3, FTO, HARBI1, SZT2, PDF, FBXO31, BAG5, PDK2, CEP350, HSCB, PROCA1, BDNF, TEFM, FNIP2, CDH13, RBM28, NCKAP5L, ZNF276, PHC2, SPATA33, PSMD14, RCN1, WNT5A, NTN5, DECR1, NEK8, ELOVL3, R3HDM2, STT3B, AGBL4, HNRNPUL2, SMAD3, ADARB1, RNF227, ECM1, EIF3CL, HSD11B2, CWC25, CHST10, FLOT2, ARHGAP27, DYNLRB1, IFT172, RAB40C, C17orf75, CHD3, CDHR4, CLCN2, ARL5C, LRRN4CL, NKAIN2, METTL15, SNX15, ZNF689, IRS1, KCNAB3, CPEB3, FAM163B, KCNG2, GABBR1, PTK2, LY6G5B, CHADL, UBXN2A, NMD3, TMEM184B, BCL7C, NDUFS3, TROAP, XRN1, MPIG6B, CCAR1, ZNF324B, MDGA1, CALB2, CYP2S1, RASGRF2, SCARA3, C3orf38, PLEKHA3, SIL1, PBX3, ADH1C, ACTR10, ESCO2, IPO13, AS3MT, MOB1A, LTBP4, ALKAL2, SLF2, NRGN, MAPRE1, PHF5A, ENO4, GTSE1, CABP4, PPM1B, MOSPD3, BEND7, SPTBN4, ATP5MK, C1QL4, KIAA1328, PRCC, VPS9D1, RERE, GRIK2, MED8, PSIP1, TMEM225B, EFCAB13, EHBP1L1, MLLT10, CTNND2, RPP21, SHOX2, PC, EML4, ERBB3, PLEKHS1, H2BC7, ACTMAP, ARPC1B, ARID4A, RABGEF1, TNFRSF6B, HOMER3, ZNF646, ADH6, DHODH, SBK1, MYO15A, NRXN2, ATAD2B, MET, NARS2, ECE2, NDFIP2, POSTN, CTDSP2, CCDC71, ARPC5L, BSN, LY6G6F, GCKR, FAF1, COQ8B, INSYN2A, LYZ, BARHL2, UBXN1, ZFYVE21, LCA5L, RAB36, PCCA, MTMR2, NRXN3, PREPL, ZNF362, SMIM15, MED20, OLA1, HHAT, ACTR1A, ARC, NOTCH4, EXOG, CACNA2D2, MAP2K1, SHKBP1, HP, PGBD1, PRICKLE4, SLC25A28, SCMH1, PITX3, BUB3, ZBTB46, CTSH, FUT2, RNF13, STOX1, OAS2, CELSR3, DGKQ, BRAP, CBX8, RBBP6, MAPT, CLIC1, ADAMTSL2, ZNF165, ERC2, DESI1, DLX6, TANK, MTTP, ZNF513, GPATCH8, EFNB3, SNTB2, ALG3, TUFM, LAMB2, KRTCAP3, EVI2A, OMG, PTPRF, MAPKAP1, SLC35B4, ZNF263, ZNF587, SPP1, REV3L, OLIG1, TCTA, GOLGA1, DENND1B, UPB1, COL16A1, ELFN1, ABHD16A, LONRF2, ZKSCAN5, JADE2, HYAL3, HECTD4, C11orf98, TOB2, OAS1, NPIPB11, POLR2B, DNAJC22, BTAF1, ITGA4, MAP1LC3B, INTS5, PPP4C, PCMTD1, TRHDE, TAF4, MCRS1, PTPMT1, ELL, GPR22, CHRNB1, TMEM116, ANKH, RTP5, GNG12, TMEM132B, MED16, LRRC53, SEZ6, CHRNA5, SH2B3, STIP1, APOBR, CTTNBP2, IGSF21, C15orf61, ZIC2, TMEM17, ZSCAN9, VKORC1L1, RIPK2, NECAB1, RIPPLY2, MAPKAPK5, MTFR1L, ILF3, IRF2BPL, HPS6, SFXN2, IP6K2, NEGR1, MIEN1, ARFRP1, OTX1, ITPKC, BTBD18, CSTPP1, CYP17A1, CRLF3, LY6G6C, H2BC15, STK39, MST1R, ERMARD, SULT1A1, PSD, AUTS2, MSANTD1, MPL, CAB39L, FUT1, PEAK1, IL27, HMX2, KLHDC8B, SUPT7L, STAC2, ITIH3, PNMT, BTN3A3, TSHZ3, BORCS8, METRN, NCKIPSD, RMC1, PKD1L3, VAX1, TSPAN1, SPTBN1, FMNL3, PLA2R1, DUSP3, HGFAC, ERBB2, RFWD3, NUMBL, BMERB1, RAPGEF4, WDR90, H2BC5, PSME4, SORCS3, BCL11B, TRIM10, CKB, C19orf81, CMPK1, ST6GALNAC3, GARIN2, UGP2, RNF123, RABEPK, CACNA2D3, TMEM219, GALR3, TRIM17, NPIPB9, SELENOH, ZFP14, TP53INP2, KLC2, MICALL2, ATXN7L3B, SFI1, ADAMTSL4, TTC9C, EDEM2, YIPF4, NPIPB7, ELAVL2, ATP5MC1, H4C5, MSRA, EIF4E, USP19, CHD2, NME7, RASL10B, BUB1B, ST8SIA3, C15orf40, RHBDL3, SLC45A1, PTCH1, COPS7A, AKT3, HMGN3, SUPT6H, POLD4, RARS2, ATP1B2, DRG2, PCSK1, PRR14, A3GALT2, CYP7B1, CHMP1A, VGF, BRWD1, COMMD7, DPYSL5, PINX1, LTBP3, POLR2F, UBE3B, SAC3D1, HTT, FNDC4, TNFSF13, KBTBD4, MACROD1, ICA1, GUSB, MRPS14, HS3ST4, SLC2A4RG, ADGRB1, PPP1R14B, CARF, H3C10, TNFRSF14, PLAGL2, TG, LIF, LRRTM2, PRKN, LONRF1, LRGUK, CABP1, CCDC17, RNF19B, MMS22L, GALE, SH2B1, CHRNB3, ASTL, ZIC4, MLXIPL, TSPAN5, FAM120A, ADH1B, ACSS2, INSYN1, MDK, NT5C2, SKIC8, ANTKMT, MICALL1, CRHR1, ICA1L, SCAF11, ETFDH, PRMT7, THBS4, MISP3, DKKL1, MAPKAPK3, CMTR1, PHTF1, CUEDC2, SPATS2, DRC3, ASPSCR1, PPP1R13B, GBX2, MAP2K5, ELAVL4, PRPF40B, DAPP1, KCNB2, RBM45, LMTK2, RPL9, TPRG1L, SGF29, DNAJA4, BBS1, NPIPB13, PMFBP1, HPCA, CDK2AP2, DLK1, NPM3, ERAL1, PMM1, JRK, IRF4, ARFGAP1, SLC37A3, LY6H, ACSBG1, GLDC, ERCC8, CD302, EEF1A2, IP6K1, MRPL43, STIMATE, BCL11A, FZD1, TMEM161B, PLD1, MUSTN1, KCTD10, TWSG1, KIFC1, DYNC2H1, GRK4, PFN2, POFUT2, MSH5, ACP2, SPATA7, IFT27, PHF12, ZKSCAN8, EGLN2, TRIM37, TOMM6, MAPK3, FAM168A, MPI, AP1G1, YPEL3, MDH1, MADD, TAF12, PACSIN3, CHST4, KCTD13, TCF12, H4C9, SACK1E, AMBRA1, PROCR, FST, TBX6, CCDC121, CHRNA2, PLCB3, GGNBP2, SCAMP2, PTPN23, ZNF345, COA8, SPTLC1, VKORC1, TET3, TPM3, GOSR1, RAB11FIP4, DMAP1, KDM4A, TRIM31, SLC8B1, VEGFB, PLPP7, VPS4A, PLEKHO1, SCAI, VAMP2, NUFIP2, ZKSCAN2, MORF4L1, FOS, BTN3A2, ZNF512, DCC, XRCC3, H3C8, PPM1M, EML5, MZF1, XRCC6, ACADS, POLR2H, CAMTA1, ZNHIT3, SLC4A8, TRIM8, NICN1, PDE4B, SLC75A1, IST1, RAI1, EIF4G3, NAA25, ZC3H8, RNF39, HAGHL, DPF2, PPIL2, TMEM126A, ATPAF2, KARS1, SOWAHA, ZSCAN12, SLC25A33, CDK12, SPHKAP, RSRC1, RANGAP1, NPEPPS, TRAF3IP2, CPXM2, TMEM182, NLGN1, OLFM1, SLC49A3, DAG1, CGREF1, SMARCC1, DUS3L, LARGE2, PA2G4, CDH22, H4C8, WDR24, PTPN1, DGKZ, CRCP, UCN, ZRANB2, HYAL1, PHETA1, CAD, MAP3K20, INO80E, CRB1, MYO18A, ADH7, NECAB2, DOC2A, GAPVD1, NFATC3, PLAU, RASGRP1, PTBP2, WFIKKN1, MAIP1, TM9SF4, C2orf69, ACYP2, CSNK2B, ORC3, C14orf180, NPIPB12, HSBP1L1, CCDC134, CYP2A13, CYP3A5, PRRC2A, GUCA1C, HSDL2, CAMKMT, GNAI2, FAM222B, CGGBP1, TXNL4B, SNX5, AIP, FERMT3, ZNF23, GDF15, MED1, SLC30A3, NRAP, KRT5, BOLA2, ARHGAP1, HSD3B7, DYRK1A, TMEM200C, NKAPL, BTN2A2, C3orf62, IKZF4, COX7A2L, RHOT2, EP300, DUSP16, H2BC17, MAP4, DISP2, HLA-A, SLC68A1, PBRM1, CDH1, SARAF, MON1A, TIPIN, L3MBTL2, RFC1, ERI3, FBXL20, NOTUM, CHST15, WDR12, TARS2, SIX3, ZFP82, ACO2, HDGF, ICAM2, FNBP4, SYN2, XPO1, TMEM271, UBE2R2, IMMP2L, TRIM39, REV1, ANKK1, SULT1A2, CYP2B6, ZNF518A, NCAM2, MPDU1, GUCY2D, H2AZ2, C8orf74, H2BC12, ZNRD2, CHRNB4, ISG20L2, PXDNL, CNNM2, CCDC146, HELZ, KIF3B, CSPG5, PRSS16, SLC35A1, TOM1L2, B3GAT3, COPG1, LZTS2, CKAP5, METTL25B, MYH7B, USP35, SPMIP3, PSMD11, AP2B1, RFT1, FAIM2, CDK5R1, HYKK, ITGB6, CYP3A7, DENND5B, UBA7, NOCT, HILPDA, C10orf88, LRRC37A2, DHX30, TM6SF1, EEF2, SLC20A2, DPEP1, KIF20A, CORO1A, PIP4P2, EML6, TSLIG2, REEP3, LRRC4B, SLC25A17, PTK2B, THPO, CD3G, SUFU, ATRAID, ARHGEF10, RPS26, RGPD8, TMEM63C, ZC3H7B, ZSCAN23, STMN3, CFD, SELENOM, NUCKS1, ZNF517, SKOR1, NFATC2IP, BTN2A1, H2AC14, ARL17B, PRPF3, DZIP1, KCNG3, ACTN2, ELP4, JCAD, DNAJC24, GOLGA6L10, GOLGA3, SFMBT1, ATP23, JMJD8, ITGB2, TYW5, CIPC, PIGU, KIF9, MTX3, CPSF6, RAB34, ATP5MF, ACP1, CSKMT, NPC1, ADAM15, TAC1, LRRN3, TTC29, KCND2, DHRS11, ZKSCAN4, WASHC2C, PIAS4, TIFA, SEC31A, TRIM54, ISYNA1, RGS12, MTCH2, CPS1, CLCF1, SPACA4, BUD23, CHD6, BIN1, TNFSF12, TERF2, TMEM131, RHOA, GDF9, CAMKV, CSK, FBXL17, NRXN1, H2BC11, IGF1R, FBXO11, RHBDL1, THSD7B, HACE1, NPIPA1, DBNDD1, GPANK1, C8orf88, ZDHHC19, DGKG, ZIC1, TBC1D2, SNCA, MRPL24, TRIM15, PKP4, SNRPA, TTC28, STAM2, EFNA5, BAIAP2L1, TLE3, YARS1, PSTPIP1, TAS2R5, LRRC45, BMPR2, NCF4, ZBTB3, PPRC1, LYG1, MED19, CLEC18C, RPH3A, SNAP91, BNC1, MMAB, CHRM4, ZNF24, HPR, IREB2, GSTT2B, ADD1, RGP1, SEZ6L2, SMG6, CCM2, TOP2B, USP4, CYP21A2, SCN2A, FAM219B, SDK1, TECPR1, STMN4, ACAD10, CCDC88B, CUX2, SUOX, LIAS, ZNF790, SERTAD4, ORC5, FGF7
Column: 41586_2022_5477_MOESM3_ESM.xlsx-ST6_TWAS-Unnamed_1
Caption: to meta-analyse ancestrally diverse genome-wide association study (GWAS) summary statistics from 60 cohorts with 3,383,**1**  Supplementary Tables 1–12

Paper: PMC9771818
